Source: Rummagene, which extracts columns of genes from supplementary tables. Genes are given as human symbols even where the study used another organism, and not in the table's order.

Genes (10): APOB, APOE, CCL2, CETP, CRP, CYP3A4, HMGCR, LDLR, NOS3, VCAM1
Column: 12864_2015_2017_MOESM1_ESM.xlsx-additional_Table_6-STITCH_targets_of_Atorvastatin

Genes (83): ADAM10, AKAP13, APOA1, APOA5, APOB, ARHGEF2, ATRX, BACE1, CALD1, CALR, CAV1, CCL2, CDH1, CDKN1B, CEBPA, CEBPB, CXCL8, CYP2A6, DDX17, DIO1, DKC1, DLG1, DUSP1, DUSP5, EFNA1, EPAS1, ESR1, ETS1, EXOC6, EZR, FAS, FLNA, FOS, FOXA1, FOXA2, GLS2, GPLD1, HSD17B2, HSPA4, ID1, IQGAP1, ITGA2, ITGAV, JUN, KALRN, KIAA0232, KNG1, LCAT, LDLR, LRP8, MED18, MET, MYO7A, NCOA3, NIPBL, NMT1, NR2F2, PHLDB2, PIK3R1, PNRC2, PRMT2, PVR, RBL2, RESF1, SACS, SAR1B, SCP2, SEC61A1, SETD2, SETX, SMARCA2, SP1, SRSF1, TGFBR1, TGM2, TMOD3, TNFRSF10B, TNFRSF11B, TOX4, TP53, TUBB6, UBE2M, VTN
Column: 12864_2015_2017_MOESM1_ESM.xlsx-additional_Table_12-geneID

Paper: PMC4606501
